Paper: PMC4726337 (part 3 of 6)
Source: Rummagene, which extracts columns of genes from supplementary tables. Genes are given as human symbols even where the study used another organism, and not in the table's order.

Column: srep19705-s6.xls-down_M_IL-4__vs_M_--Unnamed_6
Caption: Supplementary Table S6
Genes (1786): FCHO2, SLC8B1, NPL, SPATA7, NFE2L2, ZNF568, STARD13, MACF1, USP45, LARS1, DEPTOR, GANAB, VGLL2, SANBR, MMD, MRO, APAF1, B4GALNT2, PGM5, SLC22A15, EAF1, MADD, DCAF6, PRXL2A, PROM1, MTAP, PTPN3, ERVFRD-1, CDK14, RNF175, DCTN4, TDRKH, EPB41, RRM2, PPP6R3, RMI1, HERC3, POTEA, WAC, TLK2, CCDC88A, PLIN4, RAB7A, RAP1GDS1, SGO1, ZIC4, LANCL3, TSEN34, RNF217, FNIP2, DOCK2, FZD10, OR5H6, GOLM2, GMEB1, IKBKG, ERICH3, C22orf42, ERVMER34-1, MARF1, HPS4, TDO2, AKR1C3, THUMPD1, MINDY3, CYP4Z1, MSL2, POR, LHX6, ACVR1B, CYFIP1, NR1H3, FBXL20, GLUL, BTAF1, NFYC, OSBPL2, URGCP, NLRP3, CHRAC1, RAPGEFL1, UACA, PIKFYVE, TAOK2, ZNF541, GRHL2, SIM1, HTR7, RALGPS1, RELT, POLE2, TBC1D2, ZZZ3, FBXL3, CERK, TXNRD1, PRRC2B, SLC16A3, RIPOR1, TYMS, ZBTB7C, ZNF81, GTF2IRD1, IPCEF1, MAGED1, CARNS1, NSD2, CHD4, FAM199X, SMARCC1, LRCH1, TESC, SMOC2, FRRS1, BFAR, FBXO31, CCL7, CEL, ZNF592, NAPB, ARCN1, CETN2, TFRC, SEC24C, MMP9, SLK, TBC1D5, EDEM3, MSMB, IKZF1, PAPSS1, ZDHHC7, MMP8, POLR2D, CALD1, TAS2R4, ZEB2, OR1L4, CCNA1, OR52K1, ZNF627, TNKS2, KLF6, UBE2C, KCNK16, ITGB1, HIPK3, SPEF1, AHI1, CPT1C, RNF224, CSNK1E, OSMR, CD14, CEP162, SMARCAL1, OXCT2, NKTR, GJA8, RHPN1, CD163, DDIT4L, ZNF615, HSD3B1, CTTN, MEF2A, HMGCR, RNF128, TMPO, TUBB4B, PAPOLG, COPG1, UBXN11, OR6B2, NVL, HTRA4, DENND4A, EPX, NRDE2, WWP1, TFPI, TUBB2A, INVS, IL1R2, ADAMTS17, FMR1, ARMC9, SAP130, PDGFRA, CNRIP1, TGFBR1, CASP8, RALGDS, PTPN2, KLHL32, CTH, VMO1, GPN1, PXDC1, USP47, MORN1, FAM81A, SMG5, CDK19, FGF3, UGCG, MED23, NCALD, IGF1R, OR2T5, RBM6, PROCA1, SCUBE1, GTPBP2, POLR2A, RAD17, WDR6, CCDC157, CDK1, FSD1L, G2E3, SNX9, ZNF25, NR0B1, EIF2S3, FBH1, GPR150, SLC11A2, ZNF768, KIR2DL4, NCOA3, BCOR, ADGRE2, B4GALT6, SLC35G2, GANC, MEPE, FAM135A, PRAF2, GRM6, N4BP2, MAGED2, HNRNPA2B1, CA7, ABL2, KIF13A, HBB, SEC22B, TEX13B, LAPTM4A, HECTD1, TMPRSS12, COLEC11, ERP29, TPD52L2, CHD3, NAT2, PMEPA1, FOXK2, FBXO44, TTLL5, CDK16, BHLHE41, SLC35G6, ARHGEF9, LYSMD3, MMGT1, MINDY2, NAGK, TCF7L2, CHST5, QTRT2, FLNB, IKBIP, TET2, TRIM7, ADAMTS5, RRBP1, NRP2, AOPEP, DNM3, ZNF385A, TCF4, MLLT3, ZNF616, DSCC1, CFL2, TNFSF8, LANCL2, PAX7, CRACR2A, PTK2, CHFR, DDX3X, KBTBD4, OR10W1, RAB12, FAM120AOS, C22orf23, TUBB4A, PTPN6, MLXIP, LRRC58, SNTB1, NAA16, E2F5, CSNK2A3, FBXL2, PJA2, CDKN2A, MAX, CLOCK, PEAK1, SNX11, SBNO1, BROX, C9orf72, PAQR5, CSNK1G3, OPLAH, KIAA0319, TNRC6B, ANKIB1, SKP2, ARRDC3, ATXN2L, TLR6, MATR3, AHNAK, CAMKK1, GLB1, FRMD4B, YWHAZ, SERPINB8, CHD9, SLC12A6, SWAP70, PPP1R3C, ADAM10, PSMD13, TAS2R19, TBC1D9B, CROT, RACGAP1, GCLC, CAMK2G, PTPN22, DMXL2, LCE1E, MAPT, RPRD1A, JMJD1C, ACTB, BAIAP2, DPP3, SHTN1, ACTG1, DIAPH1, GIMAP6, RIC3, FBXW2, KIDINS220, GMIP, TMEM47, ASCL1, IFFO1, ASPDH, APBB2, P3H2, WASF1, SERINC1, GP2, HBS1L, VEGFA, SCIN, PPP2R1B, PELI1, FAM221A, ZFY, UVSSA, AFF1, NEK11, MFHAS1, SUN1, EXD2, POMT1, SYT3, XRCC1, KCNRG, BCLAF1, LRRTM3, NOMO2, HNRNPL, BICD2, BAG5, RGS3, ACHE, ERCC6, ARRDC2, RASA2, THRA, VNN1, DSTN, ECEL1, ALKBH8, SKIL, HTRA3, FOXN2, IGSF1, DPP10, POC1B, TMEM164, UBE2Q2, TRPC7, INSM1, SLC27A4, NCEH1, GAMT, MSMO1, BRMS1L, TCEAL9, IPO9, BTBD10, ZSCAN26, GNG12, ITPR1, ARHGAP5, PRDM1, EXT2, TXNDC8, WASHC4, TNFRSF6B, RETREG1, IQGAP3, PAK5, SMO, ACTRT3, HEBP1, ASCC2, PANX2, PBRM1, KRTAP2-1, MAP3K2, CCDC77, ATG7, ZC3H6, VAMP7, ZNF148, TRPV4, EOGT, MEIOB, TXNDC15, KIAA0930, PPHLN1, BARD1, PCNX4, R3HDM2, TNFSF4, DNAJB6, PIK3CB, XPR1, SMURF2, GRIK1, KLHDC4, HTRA1, FCRLA, ASAH1, TAF8, CRCP, HIRIP3, SH2D3C, ZNF281, MED4, LDLRAD4, SPATA19, MERTK, CASP8AP2, CDC42EP5, TNN, SNX19, GEMIN2, ZNF454, LCP1, PRC1, ZNF22, AP1S2, SPATA22, SCARA3, TAOK3, LRIF1, P2RY2, PRDM8, OSBPL9, STRN, DNAJB5, SYTL5, MYO1F, PDZD8, CD99L2, VPS16, SPRY2, IFT88, KCTD3, TYW1B, HGS, PKLR, SORCS3, OTOR, AMPD3, EIF4ENIF1, TSPAN14, YPEL2, YJU2B, SP100, DENND4C, DNAAF8, WWC3, KCNMB4, SDS, ZNF382, OXSR1, CD164, PPP1R12B, SMCHD1, FGFR3, ILRUN, EYA4, PRKCH, PPM1A, LACC1, PHKA1, EDRF1, ACSS2, AARS1, RPS6KA2, USP46, KLK15, SLC4A8, H2AC13, DNM1L, TMEM250, MSLN, CDC42BPA, DYNLT3, WDR11, CFHR3, C1orf198, ANKS1B, MND1, NET1, MXI1, ZNF224, IFI6, TM6SF2, GPR34, SHBG, ATRX, KCNQ5, TRIM68, SLC22A8, LRRC17, SOAT1, B3GALT1, DUSP14, CNTN5, LCORL, ZSCAN20, RASL10B, PPP1R21, PDE8A, LGMN, SH2D2A, EDC4, STAM, RBM23, EPAS1, DYNC1H1, CLCNKB, MATN4, SYT10, HMMR, BCAT2, CCN4, CBX4, SLC9A6, TMEM74, ARHGAP4, MIER1, TRAM2, DNAAF19, SIRT2, SPINK13, CENPI, KLHL5, RPUSD2, DNAJB4, MTMR12, MTMR8, MROH6, DDX42, CTAG1A, SLC9A7, ZPR1, SMAD3, GPR61, ZC3H11A, MLLT10, LIPA, ANKDD1A, STXBP3, SLC16A10, SYT1, RECK, SFR1, BCL2A1, SCYL2, MORN3, EDNRB, FNBP1, CDA, FLCN, TAS2R31, KCNIP2, RAD51, EIF4G1, RALGPS2, NADK, PRRG1, ACACB, RUFY1, PCDHB11, ARHGEF11, TMEM168, TNPO1, WFIKKN1, PCSK7, STX2, TBX21, SLAMF9, SLAMF6, RNF187, ADGRG6, SH3PXD2B, ATR, SRPRA, RADX, UHMK1, OGDH, RGS18, CTCF, NFKBIZ, NBPF10, SLC4A10, EML1, EP300, AGAP5, INPP4A, RIOX1, AMT, IVD, DOK4, PPP1CB, ANP32E, XYLT2, RAB4B, SUPT5H, ATP13A5, NOP2, DNAJC13, SLC26A6, ZNF484, RBBP5, KCTD7, NHERF4, ATP6V0D2, CPEB4, ELSPBP1, GREM1, PI4KB, RAPH1, RPRD1B, DBF4, ZNF438, GRAMD1C, ZBTB39, FUCA1, GSG1, EVC2, ABI3, COPG2, LYN, AMELX, KLHL41, IQGAP1, SAMD9, AFAP1, CXCL2, SHC1, ZFHX3, MAPRE2, HFE, SKP1, CDYL2, CRHBP, KNSTRN, DIS3L, MCF2, CNNM3, PNMA3, STAG2, TMEM170B, LRMDA, ZNF311, CEACAM8, TP53, TPST1, ZNRF3, CLEC5A, PLEKHF1, MYO1E, ZNF655, GPSM1, MYOF, MOB3A, MYBPH, TNIK, YWHAB, OCLN, LTA4H, LAMA4, LILRB2, SLC38A2, SMYD5, HLTF, PTPN14, CMKLR1, MBLAC1, FRS2, CCNT2, HERC1, RFX2, WSB2, DTNA, ZNF773, PI4KA, MOB3C, LIG4, FAM76A, CD163L1, ME2, GFUS, ZBTB16, SLC41A3, EREG, AP2B1, PTPRC, ATP13A2, RABIF, KDM5B, COL6A3, HABP4, STEAP1, OPA3, KDM5D, UBAP2, PRMT5, GSN, ARHGEF37, CCL25, SLIT3, NUPR1, UNC13B, EMD, GSPT1, KCP, IFT46, ZNF408, IL6R, DENND5B, ARHGEF4, COL6A1, ANLN, PPP1R3F, CHST15, DHCR7, DHCR24, TMEM44, TRAF3IP2, COLGALT1, TM6SF1, SPEF2, TTC13, PALM2AKAP2, LDLRAP1, ANO5, CCL2, ZNF449, TESMIN, HNRNPH1, TCP11L1, SLC16A6, ZC4H2, ZFYVE16, ANKK1, CREG2, KCNH7, TNK2, RUFY4, ZNF699, P2RX7, NEK6, ADAMDEC1, FCMR, SCARB2, NECTIN1, ADD1, SATB1, CATSPERT, SPRR3, GON4L, TNFRSF11B, SKA3, CLK3, ACTA1, MCTP1, SLC40A1, ZNF467, HIVEP1, SCAMP4, AQP12A, ZNF598, NUP205, KANK1, CEP15, COL25A1, RPS6KC1, ZNF841, PDE4DIP, GNPTAB, MLX, OGT, GPD2, CHMP7, KRT3, UPK3BL1, C3orf62, LONRF1, ZBTB11, CD244, ABCB1, PMS2, EFCAB6, PCSK6, RPL3L, PGS1, KDM3A, PANK1, UBE3A, ZNF714, POGZ, POU2F1, SMS, CSNK1A1, PGBD1, LCLAT1, ANKRD28, LIMD1, CCDC180, SIX6, PPP1R14C, SP2, GPR17, PPM1H, MTCP1, ZNF326, SRF, EEIG2, TRIM17, CEP89, ZMYM4, MSL1, OR5M1, OR4K15, VGLL4, AMACR, TAB3, AIF1L, BRCA1, PHF21A, ZNF518A, PPP2R5A, PIK3C2A, GTF2H2C, RAB21, WTAP, TMEM101, RAI14, TAC4, CHRND, MTR, KCNF1, POM121, MTHFD2L, DROSHA, SLC30A2, ARID1A, ABCB9, BNIP1, LRRC25, ST6GAL1, RAD51AP1, INPP5E, NEDD4L, SPATA12, CRK, IFT81, ZNF684, FHL1, INPP5F, KIF3B, RCBTB2, LHFPL2, TRMT2B, TMEM171, KAT7, IFT56, ABI1, MSTO1, C5AR1, RGS9BP, USP40, SHANK1, BTBD2, HECTD4, GINS1, ASXL1, AK3, KCNJ11, TC2N, TULP4, CDC27, YTHDF3, TRIM52, ZKSCAN2, TPX2, LRIG3, ACTL6B, MED24, CPEB2, FGF8, NBR1, ZNF630, PYGM, CEP85L, CDKN2B, STRBP, SAXO2, TGFBRAP1, SLC16A7, SLC16A1, AVIL, FAM3A, VAV2, TRIM5, SLC9A8, SPAG9, HERPUD2, ITGB1BP1, SPATA33, PTGER3, TNFSF14, PNPLA6, NDEL1, TNFRSF25, EPB41L1, CES4A, ELF2, CYP26B1, NTF3, C1orf174, PARVG, IL18, ZBTB10, ZNF71, MIX23, PPP1R16B, DYNLT2B, HSF2, TRAPPC9, ERCC5, BCAS2, CEP85, TESK2, HK1, MAP2, IFT43, NR3C1, DCBLD2, GEN1, SLC22A16, SLC1A4, NELFE, ZNF451, BIRC5, LIMS2, PDGFB, DEPDC7, HERC2, ISYNA1, FBP1, PPP2R5D, HELLS, ADCY10, PSME4, YWHAG, MYO1C, TMEM154, TMEM80, GDF15, SCOC, POLI, GBE1, SLC71A1, C6orf163, RBMY1A1, AICDA, COPS7B, GTF2I, CHIC2, RNF13, TERF2, HTR4, CD2AP, RILPL1, AP1G1, DDX60L, FSCN1, CDSN, TCTN2, GPNMB, TPM1, SIRPB2, PLA2G2E, AKAP8, PRKACB, WFDC12, ABCC1, KIFC3, SLC66A3, GCFC2, PPP3CA, MSR1, AHSP, BTLA, AREL1, TMEM203, CD109, SEMA7A, FMO5, CDC45, FANCI, PVR, MTX3, SERP2, LAIR1, ARL13B, PLD1, ID1, ARHGAP22, UBAP1, COQ6, GIGYF2, PTGR1, CFAP44, MITF, ZNF304, ENTPD5, VWA1, USP35, FAM120A, NCAPH2, SSH1, ZNF28, IGSF11, BBS5, SLC25A27, MISO1, DCTN6, SCAPER, STAU2, ANKRD63, PFKM, VAMP3, MYO5A, CBFB, ARNT, R3HCC1L, FERRY3, LRSAM1, PLEKHG1, CRLF3, C6, SHOX2, CELF1, HPGD, CXCL5, NFYA, YY1AP1, PACSIN1, POMK, ARHGEF18, CDKN1C, CCDC171, EIF5A, IQGAP2, PDPR, TFAP2C, GDI1, SRSF9, THRB, CEP152, NOC3L, ATG16L1, LMLN, ATP13A3, RHCE, LSP1, ADAM28, CASP9, HEATR3, RUNDC1, SEMA3B, DNAL1, NLRP1, KRABD2, BTBD7, SND1, ABCB10, RBP1, CYBB, CLCN5, PMFBP1, TMEM79, JARID2, TMEM59, TACC1, BAIAP2L1, MYLK4, CDK4, RUFY2, CD72, NPR2, THAP6, AP5S1, MYO1B, MGAT4A, DISC1, SMPX, SNCA, GP5, CHRFAM7A, ELN, LYZ, ADAP2, PDLIM2, HS3ST1, GOLGA1, SLC9A9, LDB3, MTHFS, GNAT1, TBC1D8B, SPATA6, SOS2, DUSP6, SCN4A, HTT, PDZD7, NOG, PIK3IP1, GASK1B, TRIP11, FBXO38, RLF, MAP2K3, UBR2, KLHL13, MYO6, NUDT17, SEC31A, DLGAP5, TAS2R30, USP51, CKAP2, ZFP28, ZNF75D, RABGEF1, P4HA1, SYNE2, CEMIP2, XPO5, HPS1, POLH, STARD3NL, CTDSPL, GKAP1, ATP2A3, UGDH, NOTCH2, SYNJ1, FAM114A1, GPR176, PCK1, UTP14C, RND3, PPP1R9A, WDR37, NRK, SH3RF1, TPM3, MCC, PPM1N, KCNK5, C5orf22, STPG1, EDA, PLS3, XDH, RNF168, GIT2, MARK2, EFCAB3, RDM1, LPAR6, ABTB2, TCL1B, TUBA1C, SGK1, SPIN3, ZMYND11, GK2, CTDSPL2, KLF7, SLCO2B1, CD34, ASTL, SYDE2, ST3GAL5, ADNP2, OR2L2, QKI, ZNF772, LONRF3, FBLN5, ETFB, SULT1A1, PIM1, TMPRSS13, SECISBP2L, WSB1, A1CF, RNF135, THOC2, NPHP3, SLMAP, BICDL1, NBPF11, HSFY1, AGL, MED17, FBXL5, CD2, ITGAL, LUZP1, CLCN3, MED1, NBPF1, NEDD9, TCF24, WLS, UBXN7, DNAAF9, CCDC106, ZNF441, GLCE, IRAK1, PGM2L1, CDK11A, PTPN12, CHI3L1, ASPH, EFHC1, CASD1, RBFOX1, FN3KRP, CDKN3, CD84, ANKRD2, NCAM1, BCAT1, UBALD2, MCM3AP, GIMAP1, TXNIP, FNIP1, UBP1, UBE4B, LRRC37B, WDR47, KLF11, CLDN1, CTDP1, TBL1X, NLN, ACSL4, PEX11A, PRRC2C, ZC3HAV1, CNTLN, CAMKK2, SCN5A, RUNX1, BTBD3, LIX1L, SLC44A3, HPSE, NECAB3, ASB7, USP5, SIPA1L2, HEATR1, TLR7, TNNT3, VPS13C, TUT7, MUC1, TMEM87A, VCAN, DAPL1, TCF20, ITGA6, KIZ, MORF4L1, C3AR1, RAPGEF6, ANKRD34A, CCDC43, TRIM27, NPRL3, ROCK1, ADCY6, MIA2, PDE9A, LYSMD2, SNX18, C18orf54, ATP8B4, SEMA4F, FERMT2, ACADM, RANBP17, SMIM12, CELA2B, SLC22A5, INSIG1, NACC2, ZFP1, CLCN7, HNMT, SLC22A3, PDPN, MBNL1, SEZ6L, SORBS1, KCNN3, TXNRD2, PHKA2, RGS20, LAMA3, NIPA1, MMP21, PAQR6, STEAP1B, DCAF11, SKA1, GCNT2, KIF1B, OLFM1, ATP11B, LXN, GPR84, CSDE1, ANKRD53, LFNG, COX7B2, ZFX, ATP6V0A1, MAGED4B, CACHD1, UBA6, MICAL1, ASH1L, WDR17, LZTS3, NEK4, COQ10B, CHEK1, EMC1, TADA2B, CLIP1, HDLBP, KATNAL1, CMBL, RNF216, SFXN3, DPRX, EMP1, MAP3K3, ANKRD30B, LAT2, FLI1, GSDME, ARHGAP15, NUMB, EFR3A, DEPDC1, TLR2, SH3TC1, FMNL3, ANAPC7, AACS, OR2T11, RAF1, RALA, MACROH2A1, IPO8, NUP58, CABYR, ANKRD65, DYRK3, CHST10, TBCC, PLCG1, TNFRSF1B, MYO7A, PTPN1, FAM117B, NF1, KCTD20, PUS7L, AVP, DPY19L3, HK2, JAKMIP1, THAP12, RHBDF1, STK36, USP39, ARL17B, TCF7L1, KLF3, CCDC107, DPYSL2, PPP1R17, NPM1, RTN4, EXOC5, APLP2, INTS3, MARCHF6, CLEC4C, AGPS, EFTUD2, HTR1A, STARD4, ZDHHC20, SPATS2, DMXL1, QRICH2, MCM2, MYH9, UTRN, NRIP3, ALDH1A1, PDE8B, MMP27, REST, PLXNC1, RPTN, MCAM, RHOC, GSTA2, MYLK, SQLE, CAPN15, DSN1, PROSER1, PLEKHB2, FBXL13, EFHC2, SEPTIN4, CDC6, SET, SCMH1, FGF21, RTF1, TFCP2, LARP4B, DEFB114, TNIP2, PAG1, FGF14, WIPF3, SH3BP5, RBBP4, KCNH1, FES, LAIR2, CES5A, NCOA4, FOXB2, NEMP1, SLC18B1, PSMA8, SESN1, P2RY8, CDK6, PWWP2B, HPGDS, SGMS2, AHSG, INTS4, SLC24A4, SLC17A4, CYP51A1, PLK4, FLOT2, RETREG3, ZNF865, AMMECR1, AZI2, NDRG1, PPBP, DLX3, IQCN, ZSCAN30, ARHGEF7, LDHD, DENND3, TP53INP1, VPS26B, PLEC, TTC5, CPLANE1, BIRC6, CRYBB1, UPK3A, PIGA, NCAPG2, CLK1, PTGES3L, CACNG5, RANGAP1, SACK1D, CFAP96, XKR8, MYD88, PRSS23, ZFYVE9, ALKBH1, DYNC1I1, SAMTOR, TMCC1, TRA2B, CTNND1, RELB, NKIRAS2, SH2D1A, PKN2, CENPT, F8, MPP1, SEMA6C, ZFYVE27, KHSRP, PHF19, TBC1D9, C5, CHM, MLPH, PFKFB2, FYB1, ZACN, SCAF4, EIF2AK4, MVP, FAM234A, MIDN, DTHD1, RPS6KA1, SLC25A24, RAB5B, ZNF419, DDX60, CRACDL, DYRK1B, KRTAP12-4, SLC44A1, GPN3, DFFB, ENTPD1, LEPROT, DDX46, HIGD1B, SPC24, HGF, BLTP3A, TMEM131L, ZBTB12, TLK1, FAM216B, GFOD2, STK38L, CUX1, NCAPG, SPIN1, TNS2, ATG10, DCTN1, PARP2, RASSF5, ST3GAL3, CXCL12, NREP, PAFAH1B2, TNFAIP2, NAXD, RANBP10, CTNNB1, ZNF197, PDK4, PCLAF, RALB, COLEC10, BZW1, RASGEF1B, TOP2B, SIRPD, SLC25A34, SMC5, CHSY1, SUSD4, BCL11A, FZD4, CHRNA10, ANXA6, TMEM138, TGFBR2, MINDY1, TRIM39, CAMK2B, GPR21, ADAMTS3, KLF10, FNBP1L, B3GNT8, GNAS, MTUS1, FLNA, VAX2, SLC28A3, PLEKHA1, CDC5L, GNE, H2AC4, EZH1, SGK3, IKZF4, CCDC59, TM9SF3, NCOA1, EIF4G3, LEPR, GALNT7, KPNB1, ATP7A, PJA1, CCM2, OR10G9, IFNL2, TTLL4, CNN1, SACK1H, EMP2, PINK1, CYTIP, RIMS1, BSDC1, CLNK, PLEK, FGF13, PDCD11, ERBIN, ZNF185, ACY1, MME, PAPPA2, MTA2, RDX, OSBPL3, TPM2, C4orf36, POLA1, PLXNB2, SAFB2, RASL11B, CDH23, KIF23, SYT11, SPACA5B, SPOPL, IL13, LRRC42, MET, CADPS, B3GNT2, DHRS9, KBTBD8, PLEKHO1, C14orf180, EXOC6B, ARHGAP24, CSHL1, NCS1, FCGR3A, SPAG1, MGAT4B, CPA6, STXBP5, CHIT1, ST8SIA4, CXCL8, RTTN, TMEM37, ADORA2B, NCKAP1, BBS9, CRYBA4, NADK2, GALNT11, MTF1, CCDC71, ITGA1, IARS1, TEX22, VNN2, WASHC2C, PNPLA1, HMGB3, DGCR2, ANXA2, NWD2, CDKN2D, TLR4, ACBD4, IRF2, ZNF334, PIP4K2C, CLK4, OXR1, OR11H6, TASL, NTNG1, FAM161A, CLSPN, STRN3, ABR, PDE1C, CYP27A1, CSGALNACT2, PHC2, ME1, CUL2, TMEM9, WDFY4, PSEN1
